Source: Rummagene, which extracts columns of genes from supplementary tables. Genes are given as human symbols even where the study used another organism, and not in the table's order.

Genes (5): GAPDH, IL10, IL17A, IL2, IL6
Column: main.nxml--Specific_primer_set
Caption: Hercules, CA, USA. Primers for transcription factors and cytokines were used as listed in **Table 1**  Primer sequences used for RT-PCRFoxP3RORγtTGFβ1IL-2IL-10IL-17AIL-6GAPDH

Paper: PMC6395245
